Paper: PMC8483321
Gene lists read by software from the paper's tables and supplementary files (Rummagene). Names were converted to human gene symbols, whatever the organism studied; row order is not kept.

Column: pone.0257688.s008.xlsx-Sheet1-Gene_names
Caption: the coIP, correlating with the stoichiometry observed in the AP-MS experiment (Fig 5A and **S2 File**)  Stoichiometry of interacting proteins identified in Fig 4.(XLSX)  Click here for additional data file
Genes (59): AHCYL1, ARCN1, ASXL1, ASXL2, BAP1, C1QBP, CAD, CDKN2A, CHEK2, COPA, COPB1, COPB2, COPE, COPZ1, CPS1, DNAJA1, DNAJA2, ELOC, FAT1, FDFT1, FHL2, GCN1, GOLGA4, GRN, HADHA, HAT1, HSPA9, HUWE1, KLHDC2, KPNA2, KPNB1, LANCL2, MAGED2, MSRB3, MYO9B, NAP1L5, NPM1, OGT, PCMT1, POLR2B, POLR2E, PRPF8, RB1CC1, RCN2, RPL24, RPS10, RPS12, RPS15, RPS23, RPS27A, RPS6KB2, RUVBL1, RUVBL2, SF3B2, SNRPA1, SQSTM1, TNPO1, UBE2O, VCP
